Gene lists read by software from the paper's tables and supplementary files (Rummagene). Names were converted to human gene symbols, whatever the organism studied; row order is not kept.

Genes (28): EEF2 CTSB KRT6A COL1A1 FN1 COL3A1 ACTB CYBB KRT14 S100A9 IGF2 BCAN B2M PEA15 SPARCL1 COL1A2 ACTG1 TPT1 EEF1A1 GFAP MT-ND5 CD74 CLU FTH1 KRT17 KRT5 GAPDH TG
Column: 41598_2018_26310_MOESM3_ESM.xlsx-Supplemental_Table_1-Unnamed_1
Caption: selection (see Materials and Methods for details) to discover 48 “core transcripts” (Supplemental Table **1**)  Supplemental Table 1

Paper: PMC5970138
